Paper: PMC7201936
Gene lists read by software from the paper's tables and supplementary files (Rummagene). Names were converted to human gene symbols, whatever the organism studied; row order is not kept.

Column: rict052821.wt.xlsx-Table_S2-Unnamed_3
Caption: Web appendix: Supplementary tables
Genes (272): ACAN, ACVR2B, ADAMTS10, ADAMTS17, ADAMTSL3, ADCY3, ADCY9, ADCYAP1, AEBP2, AKAP6, ALK, ALKAL2, AMPD1, ANAPC4, ANKS1B, AP3B1, ARHGEF2, ARHGEF26, ATG7, BAIAP2, BANK1, BBS9, BCAT1, BCL11A, BCL7A, BCL7C, BDNF, BMP2, BTBD7, C12orf42, C4orf33, CACNA1D, CADM1, CADM2, CADPS, CALCRL, CAMK2G, CAMKMT, CAMTA1, CBLN1, CBLN4, CCDC171, CCDC39, CCER1, CCK, CD59, CDC25A, CDH5, CELA2B, CELF2, CGGBP1, CHCHD7, CLDN23, CMIP, CMKLR2, CNOT9, COL21A1, CPNE4, CPNE8, CSMD1, CTBP2, CTNNBL1, DGKH, DGKZ, DLK1, DMRTA2, DNAJB4, DNAJB9, DNMT3A, EBF1, EBF2, ECE1, EDEM3, EFEMP2, ELP3, EPS15L1, ETAA1, ETS2, ETV5, ETV6, EXOC7, FAIM2, FAM120A, FANCL, FARP2, FGFR1, FHIT, FLT3, FOCAD, FOLH1, FOXA2, FTO, FUT2, GATAD2A, GCN1, GFRAL, GGNBP2, GIPR, GNAI2, GNAS, GNGT1, GNPDA2, GP2, GPD1, GPR61, GPR63, GPRC5B, GRID1, GTF3A, H4C8, HDAC4, HDGFL1, HHIP, HLA-A, HLA-B, HLA-DQB1, HMGA2, HNF4G, HOXB3, IFT56, IL34, IMMP2L, JHY, KCNJ6, KCNT2, KCTD8, KDM4C, KIRREL3, KSR2, LEP, LEPR, LIN28B, LINGO2, LMBR1L, LMX1B, LRP1B, LRRC25, LRRC37A2, LRRTM4, LST1, LTO1, MACROD2, MAGI1, MAGI2, MAP2K5, MAPK1, MAST4, MBD2, MC4R, MCMBP, MED13L, METTL15, MFAP3, MLIP, MOV10, MRAS, MSRA, MTMR11, NDN, NDUFS3, NEGR1, NEK10, NF1, NFATC1, NMBR, NMUR2, NPC1, NPFFR1, NPY, NRXN3, NTM, NTRK2, NUDT12, NYAP1, OLFM4, OPRK1, OPRM1, PATJ, PAX2, PCDH17, PCDH18, PCDH7, PCDH9, PCSK2, PDE10A, PDE4B, PFKP, PGC, PIK3C3, PITPNC1, PKHD1, PLA2G15, PLA2G4A, POC5, POU3F2, PPHLN1, PPP6R3, PRKAR1A, PRKAR1B, PRKD1, PRKG2, PRLHR, PTBP2, R3HDM2, RAB27B, RARB, RASA2, RB1CC1, RBBP6, RBFOX2, RBM26, RBMS1, RELN, RERE, RGS7BP, RHCG, ROBO2, RPTOR, RYBP, SALL1, SANBR, SCGB1A1, SEC16B, SEL1L, SEMA6D, SH2B1, SHBG, SIM1, SIPA1L2, SLC35D1, SLC41A1, SMG6, SPAG17, SPRED2, SSBP3, SSH3, STXBP1, TCP11, TFAP2B, TLR4, TLX3, TMCO5A, TMEM161B, TMEM18, TNNI3K, TNRC6A, TNRC6B, TRAF3, TRIM27, TRIP11, TSBP1, TSNARE1, TTBK1, TUSC1, TUSC3, UPK3B, VGLL2, VPS26A, WNK1, XKR6, YTHDF3, ZBTB48, ZBTB7C, ZC3H4, ZC3H7B, ZDBF2, ZDHHC1, ZNF184, ZNF462, ZNF536, ZNF710, ZSWIM6

Column: rict052821.wt.xlsx-Table_S3-Unnamed_3
Caption: Web appendix: Supplementary tables
Genes (520): AADAT, AARS1, ABCG2, ABHD17C, ACO2, ACVR2A, ADARB1, ADCY3, ADCY5, ADCY9, ADGRB2, ADGRB3, ADGRL2, ADH1B, ADK, ADPGK, AFF3, AGAP1, AGBL4, AKAP6, AKT3, ALCAM, ALKAL2, ALPK1, ANAPC10, ANAPC4, ANKLE2, ANKS1B, ANTXR2, AP1S1, AP3B1, APOE, ARFGEF2, ARHGAP15, ARHGEF26, ARL14EP, ARPP21, ASIC2, ASXL3, ATP23, ATP2B1, AUTS2, AXIN1, BACE2, BAIAP2, BARHL2, BCL11A, BCL11B, BCL2, BCL9, BDNF, BID, BLID, BLK, BMAL1, BMP2, BNC2, BPTF, BRINP3, BRWD1, C11orf96, C12orf42, C17orf67, C2orf69, C3orf38, C4orf33, CA8, CACNA1C, CADM1, CADM2, CADPS, CADPS2, CAMK1G, CAMTA1, CBLN1, CBLN4, CBX5, CCDC171, CCK, CCND1, CCNE1, CCNH, CCNL1, CDH13, CDH22, CDH7, CDK5RAP3, CELF2, CENPC, CEP120, CHID1, CHMP3, CIRSR, CKB, CLIC1, CLVS1, CMIP, CNGB3, CPNE4, CRB2, CRH, CRIM1, CRTAC1, CRTC1, CSMD2, CTBP2, CTNNA2, CWC22, CWC27, CXXC5, DAXX, DDC, DGCR8, DGKI, DLG2, DLK1, DNAH14, DNAJB4, DPF3, DPYD, DSCAM, DYNC2H1, E2F3, EDEM3, EFEMP2, EFNA5, ELP3, ENO4, ENTPD6, EPB41L4B, EPHA3, EPHA7, EPHB1, ERBB4, ERC2, ERCC6L2, ETAA1, ETS2, ETV5, EXT1, FAIM2, FAM241A, FANCL, FBXL17, FBXO33, FBXO36, FGFR1, FHIT, FIBCD1, FOXO3, FOXP1, FOXP2, FSTL5, FTO, GALC, GALNT16, GALNT2, GBE1, GBF1, GGNBP2, GIPR, GIT1, GNPDA2, GOLGA2, GP2, GPN3, GPR12, GPR137, GPR139, GPR26, GPR61, GPR75-ASB3, GRIA1, GRID1, GRP, GTF2A1L, GTF2IRD2, GTPBP2, GYPA, H2AC6, HACE1, HAPSTR1, HCK, HEY2, HGSNAT, HIVEP1, HIVEP2, HIVEP3, HLA-A, HMGB1, HNF4G, HRH4, HS6ST3, HSD17B12, HTR1A, IFT56, IFT57, IGF1R, IGF2BP1, IGSF9B, ILRUN, INPP4B, IP6K2, IPO9, IQCF3, IQGAP3, IRX1, ISL1, JADE2, JAKMIP3, JMJD1C, KCNA4, KCNB2, KCND3, KCNH2, KCNJ12, KCNK3, KCNT2, KDM2B, KDM4C, KIF16B, KIF2B, KIT, KLF14, KLF16, KLF3, KLHL27, KNTC1, LACTBL1, LANCL1, LARS2, LCORL, LEPR, LINGO1, LINGO2, LMX1B, LOXL1, LPP, LRFN2, LRFN5, LRP1B, LYZL4, LZTS1, MACF1, MAD1L1, MAFB, MAGI2, MAML3, MAN1A1, MAP2K5, MAP3K3, MAPK11, MAPKAPK5, MARK4, MAST3, MAST4, MC3R, MC4R, MCC, MCHR2, MCTP2, MDGA2, MEF2C, MEGF11, METAP1D, METTL4, MEX3A, MFAP3, MGMT, MLLT10, MLLT11, MMS22L, MRPS14, MSRA, MST1R, MTIF3, MYO1E, N4BP2L2, NAALAD2, NALF1, NCOR1, NDUFS3, NEGR1, NFAT5, NFIB, NFYC, NHSL3, NIM1K, NKAIN2, NKX2-4, NLGN1, NMUR2, NOX3, NPC1, NPY, NR2F1, NRAS, NRXN1, NRXN3, NSUN3, NTHL1, NTM, NUP88, OARD1, OLFM4, ONECUT1, OPCML, OPRM1, OPTC, OR5W2, PA2G4, PAFAH1B2, PARD3, PARD3B, PATJ, PAX2, PAX5, PCDH17, PCDH18, PCDH20, PCDH7, PCDH9, PCGF5, PCSK1, PDE1C, PDE4B, PDILT, PDZRN4, PEPD, PGPEP1, PHACTR1, PHF2, PHF21A, PIK3C3, PKHD1, PLCL1, PLEKHA5, PMFBP1, POC5, POM121C, POU3F3, POU6F1, POU6F2, PPARG, PPFIA3, PPL, PPP1R3A, PPP3CA, PRAG1, PRDX6, PRKAG1, PRKD1, PRKDC, PRKG1, PRKN, PRMT6, PRORP, PRR16, PRRC2A, PRRC2C, PTBP2, PTCD1, PTK2B, PTPRD, PTPRG, PTPRM, PURG, RAB21, RAB27B, RABGAP1L, RALY, RALYL, RANBP17, RARB, RASA2, RASGRF1, RBBP6, RBFOX1, RBM26, RBMS1, RELN, RFLNA, RFWD3, RGS12, RGS17, RIT2, RNF144B, ROBO1, RORA, RPS10, RPS6KA5, RPTOR, RSRC1, RSU1, RTN4, RTN4RL1, RUNX1T1, SCAND3, SCN2A, SDCCAG8, SEC16B, SEC22C, SEC61B, SEMA6D, SETBP1, SETD2, SETD5, SF3A2, SGCZ, SGO1, SH2B1, SIGLECL1, SIK3, SLC10A7, SLC15A5, SLC2A2, SLC30A10, SLC35E2B, SLC35G2, SLC39A8, SLC8A1, SLCO3A1, SLIT2, SLITRK6, SMARCA4, SMCO4, SNX19, SNX4, SOX2, SOX5, SPHKAP, SRRM1, SRSF6, SSBP2, SSBP3, STIMATE, STK24, STK33, STK35, STX1B, STXBP6, SUFU, SUGP1, SYT13, SYT14, SYT16, SYT3, TAFA5, TAL1, TAOK2, TBX15, TCEA2, TCF4, TCF7L2, TECRL, TEX10, TEX29, TFAP2B, THAP3, TIPARP, TIPIN, TLR4, TMEFF2, TMEM161B, TMEM18, TMEM182, TMEM26, TMOD2, TNC, TNNI3K, TNRC6A, TNRC6B, TOPAZ1, TRAF3, TRIB1, TRPM3, TRPS1, TSKU, TSNARE1, TTC12, TTC34, TTLL11, TTLL7, TUSC3, TYRP1, UBAP2, UBE3D, UBXN7, UNC5C, UNC79, UNCX, UPK3B, USP33, VIL1, VIRMA, VPS11, VSTM2A, WBP2, WNK1, WSCD2, WWC1, XXYLT1, YEATS2, YTHDF3, ZBTB20, ZBTB7A, ZBTB7B, ZC3H4, ZEB2, ZFHX4, ZFP64, ZIC1, ZMIZ1, ZMIZ2, ZMYM2, ZNF462, ZNF490, ZNF507, ZNF536, ZNF608

Column: rict052821.wt.xlsx-Table_S4-Unnamed_3
Caption: Web appendix: Supplementary tables
Genes (634): AADAT, AARS1, ABCG2, ABHD17C, ACAN, ACVR2A, ACVR2B, ADAMTS10, ADAMTS17, ADAMTSL3, ADARB1, ADCY3, ADCY5, ADCY9, ADCYAP1, ADGRB2, ADGRB3, ADGRL2, ADH1B, ADK, ADPGK, AFF3, AGAP1, AGBL4, AKAP6, AKT3, ALCAM, ALK, ALKAL2, ALPK1, ANAPC10, ANAPC4, ANKLE2, ANKS1B, ANTXR2, AP1S1, AP3B1, APOE, ARFGEF2, ARHGAP15, ARHGEF26, ARL14EP, ARL17A, ARPP21, ASIC2, ASXL3, ATG7, ATP23, ATP2B1, AUTS2, AXIN1, BACE2, BAIAP2, BARHL2, BARX1, BBS9, BCAT1, BCL11A, BCL11B, BCL2, BCL9, BDNF, BID, BLID, BLK, BMAL1, BMP2, BNC2, BPTF, BRINP3, BRWD1, C11orf96, C12orf42, C17orf67, C2orf69, C4orf33, CA8, CACNA1C, CADM1, CADM2, CADPS, CADPS2, CALCRL, CAMK1G, CAMKMT, CAMTA1, CBLN1, CBLN4, CBX5, CCDC171, CCER1, CCK, CCNE1, CCNH, CCNL1, CD59, CDC25A, CDH13, CDH22, CDH5, CDH7, CDK5RAP3, CELA2B, CELF2, CELSR3, CENPC, CEP120, CGGBP1, CHCHD7, CHID1, CHMP3, CIRSR, CKB, CLVS1, CMIP, CMKLR2, CNGB3, COL21A1, CPNE4, CPNE8, CRB2, CRH, CRIM1, CRTAC1, CRTC1, CSMD1, CSMD2, CTBP2, CTNNA2, CTNNBL1, CWC22, CXXC5, DAXX, DDC, DGCR8, DGKG, DGKH, DGKI, DGKZ, DLG2, DLK1, DNAH14, DNAJB4, DNAJB9, DNMT3A, DPF3, DPYD, DSCAM, DYNC2H1, E2F3, EBF1, EBF2, ECE1, EDEM3, EFEMP2, EFNA5, ELP3, ENO4, ENTPD6, EPB41L4B, EPHA3, EPHA7, EPHB1, EPS15L1, ERBB4, ERC2, ERCC6L2, ETAA1, ETS2, ETV6, EXOC7, EXT1, FAF1, FAIM2, FAM120A, FAM241A, FANCL, FARP2, FBXL17, FBXO33, FBXO36, FGFR1, FHIT, FIBCD1, FLT3, FOCAD, FOLH1, FOXA2, FOXO3, FOXP1, FOXP2, FSTL5, FTO, FUT2, GALC, GALNT16, GALNT2, GBE1, GBF1, GCN1, GFRAL, GGNBP2, GIPR, GIT1, GNAS, GNGT1, GNPDA2, GOLGA2, GP2, GPD1, GPN3, GPR137, GPR26, GPR61, GPR75-ASB3, GPRC5B, GRIA1, GRID1, GRP, GTF2A1L, GTF2IRD2, GTF3A, GTPBP2, GYPA, H4C8, HACE1, HAPSTR1, HCK, HDAC4, HDGFL1, HEY2, HGSNAT, HIVEP1, HIVEP2, HIVEP3, HLA-A, HLA-B, HMGA2, HMGB1, HNF4G, HRH4, HSD17B12, HTR1A, IFT56, IFT57, IGF1R, IGF2BP1, IGSF9B, ILRUN, IMMP2L, INPP4B, IPO9, IQCF3, IQGAP3, IRX1, ISL1, JADE2, JAKMIP3, JHY, JMJD1C, KCNB2, KCND3, KCNH2, KCNJ12, KCNJ6, KCNK3, KCNT2, KCTD8, KDM2B, KDM4C, KIF2B, KIRREL3, KIT, KLF14, KLF16, KLHL27, KNTC1, KSR2, LACTBL1, LANCL1, LARS2, LCORL, LEP, LEPR, LIN28B, LINGO1, LINGO2, LMBR1L, LMX1B, LOXL1, LPP, LRFN2, LRFN5, LRP1B, LRRTM4, LSMEM2, LST1, LTO1, LYZL4, LZTS1, MACF1, MACROD2, MAD1L1, MAFB, MAGI1, MAGI2, MAML3, MAN1A1, MAP2K5, MAP3K3, MAPK1, MAPK11, MAPKAPK5, MARK4, MAST3, MAST4, MBD2, MC3R, MC4R, MCC, MCMBP, MCTP2, MDGA2, MED13L, MEF2C, MEGF11, METAP1D, METTL15, METTL4, MEX3A, MFAP3, MGMT, MLIP, MLLT10, MLLT11, MMS22L, MOV10, MRAS, MRPS14, MSRA, MST1R, MTMR11, MYO1E, N4BP2L2, NAALAD2, NALF1, NCOR1, NDN, NDUFS3, NEGR1, NEK10, NF1, NFAT5, NFATC1, NFIB, NFYC, NHSL3, NIM1K, NKAIN2, NKX2-4, NLGN1, NMBR, NMUR2, NOX3, NPC1, NPFFR1, NPY, NR2F1, NRAS, NRXN1, NRXN3, NSUN3, NTHL1, NTM, NTRK2, NUDT12, NUP88, NYAP1, OARD1, OLFM4, ONECUT1, OPCML, OPRK1, OPRM1, OPTC, OR5W2, PA2G4, PAFAH1B2, PARD3, PARD3B, PATJ, PAX2, PAX5, PCDH17, PCDH18, PCDH20, PCDH7, PCDH9, PCGF5, PCSK1, PCSK2, PDE10A, PDE1C, PDE4B, PDZRN4, PEPD, PFKP, PGC, PGPEP1, PHACTR1, PHF21A, PIK3C3, PKHD1, PLA2G15, PLA2G4A, PLCL1, PLEKHA5, PMFBP1, POC5, POM121C, POU3F3, POU6F1, POU6F2, PPARG, PPL, PPP1R3A, PPP3CA, PPP6R3, PRAG1, PRDX6, PRKAR1A, PRKAR1B, PRKD1, PRKDC, PRKG1, PRKG2, PRKN, PRLHR, PRMT6, PRORP, PRR16, PRRC2C, PTBP2, PTCD1, PTPRD, PTPRM, PURG, R3HDM2, RAB21, RAB27B, RABGAP1L, RALY, RALYL, RANBP17, RANGAP1, RARB, RASA2, RASGRF1, RB1CC1, RBBP6, RBFOX1, RBFOX2, RBM26, RBMS1, RELN, RERE, RFLNA, RFWD3, RGS12, RGS17, RGS7BP, RHCG, RIT2, RNF144B, ROBO1, RORA, RPS10, RPS6KA5, RPTOR, RSRC1, RSU1, RTN4, RTN4RL1, RUNX1T1, RYBP, SALL1, SANBR, SCGB1A1, SCN2A, SDCCAG8, SEC16B, SEC22C, SEC61B, SEL1L, SEMA6D, SETBP1, SETD2, SETD5, SF3A2, SGCZ, SGO1, SH2B1, SH3YL1, SHBG, SHISAL2B, SIGLECL1, SIK3, SIM1, SIPA1L2, SLC10A7, SLC15A5, SLC26A8, SLC2A2, SLC30A10, SLC35D1, SLC35E2B, SLC35G2, SLC39A8, SLC41A1, SLC8A1, SLCO3A1, SLIT2, SLITRK6, SMARCA4, SMCO4, SNX19, SNX4, SOX2, SOX5, SPAG17, SPHKAP, SPRED2, SRR, SRRM1, SRSF6, SSBP2, SSBP3, SSH3, STIMATE, STK24, STK33, STK35, STX1B, STXBP1, STXBP6, SUFU, SUGP1, SYT14, SYT16, SYT3, TAFA5, TAL1, TAOK2, TBX15, TCEA2, TCF20, TCF7L2, TECRL, TEX10, TEX29, TFAP2B, TIPARP, TIPIN, TLR4, TMCO5A, TMEFF2, TMEM161B, TMEM18, TMEM182, TMEM26, TMOD2, TNC, TNNI3K, TNRC6A, TNRC6B, TOPAZ1, TRAF3, TRIB1, TRIM27, TRPM3, TRPS1, TSBP1, TSKU, TSNARE1, TTBK1, TTC12, TTC34, TTLL11, TTLL7, TUSC1, TUSC3, TYRP1, UBAP2, UBE3D, UBXN7, UNC5C, UNC79, UNCX, UPK3B, USP33, VGLL2, VIL1, VIRMA, VPS11, VPS26A, VSTM2A, WNK1, WSCD2, WWC1, XXYLT1, YEATS2, YTHDF3, ZBTB20, ZBTB48, ZBTB7A, ZBTB7B, ZBTB7C, ZC3H4, ZDBF2, ZDHHC1, ZEB2, ZFP64, ZIC1, ZMIZ1, ZMIZ2, ZMYM2, ZNF184, ZNF462, ZNF490, ZNF507, ZNF536, ZNF608, ZNF710, ZSWIM6

Column: rict052821.wt.xlsx-Table_S5-Unnamed_3
Caption: Web appendix: Supplementary tables
Genes (130): ACAN, ADAMTS17, ADCY9, ADCYAP1, ALKAL2, ANKS1B, ATG7, ATP2A1, BANK1, BCL7C, BDNF, BMP2, BRINP3, BTN3A1, C1QTNF4, CADM1, CADM2, CALCRL, CBLN4, CDC25A, CDH8, CERS5, CGGBP1, CHCHD7, CLDN23, CMIP, CMKLR2, CPNE8, DNAJC27, DNMT3A, ECE1, EFEMP2, ETS2, ETV6, FAIM2, FHIT, FLT3, FTO, FUT2, GDF15, GFRAL, GNGT1, GNPDA2, GP2, GPR139, GPR61, GRID1, GTF3A, HLA-DQB1, HNF4G, HOXB3, IFT56, ITGB6, KCNT2, KDM4C, KSR2, LEP, LEPR, LIN28B, LLPH, LMBR1L, LMX1B, LRP1B, LRRTM4, LTO1, MACROD2, MAP2K5, MC4R, METTL15, MFAP3, MRAS, MUCL3, NEGR1, NPY, NR3C1, NRXN3, NUDT12, OLFM4, OPRM1, OPTC, OR5V1, PATJ, PCDH17, PCDH7, PCDH9, PCSK2, PDE10A, PDE4B, PEPD, PFKP, PHF2, PKHD1, PLA2G4A, PLCD4, PNOC, PRKD1, PRKG2, R3HDM2, RAB27B, RBM26, RELN, RGS7BP, RIOK3, RPTOR, SEC16B, SGTB, SIM1, SLC35E2B, SOCS2, SPDEF, SPPL2C, SSBP3, TFAP2B, TLR4, TMEM161B, TMEM18, TNNI3K, TNRC6B, TSBP1, WNK1, XKR6, YTHDF3, ZBTB38, ZBTB7C, ZC3H4, ZDHHC1, ZNF184, ZNF536, ZNF652, ZNF710

Column: rict052821.wt.xlsx-Table_S6-Unnamed_3
Caption: Web appendix: Supplementary tables
Genes (206): ABCG2, ABHD17C, ACO2, ACVR2A, ADARB1, ADCY3, ADCY9, ADGRL3, ADK, AFF3, AGBL4, AKAP6, ALKAL2, ALPK1, ANAPC4, ANKDD1B, ANTXR2, APOE, ARHGAP15, AUTS2, AXIN1, BAG6, BARHL2, BDNF, BLID, BMAL1, BPTF, BRINP3, CADM1, CADPS, CCDC171, CCNE1, CENPC, CEP120, CMIP, CPNE4, CPS1, CRTAC1, CRTC1, CTBP2, CXXC5, DGKG, DNAJB4, DNM1, DPYD, DPYSL4, DUSP6, EHBP1, ERBB3, ERI1, ETAA1, FAIM2, FANCL, FBXL17, FBXO21, FBXO36, FHIT, FKBP5, FLT3, FOXO3, FOXP2, FTO, GBE1, GIPR, GNPDA2, GPR137, GPR139, GPR61, GRIA1, GRID1, GTPBP2, HLA-A, HR, HRH4, HSD17B12, HTR1A, IGF1R, IGF2BP1, ILRUN, INPP4B, IPO9, IRX1, KCNB2, KCND3, KCNJ12, KDM2B, KIT, KLF16, KNTC1, LCORL, LINGO2, LRFN2, LYSMD2, MACF1, MAD1L1, MAML3, MAN1A1, MARK4, MC4R, MEF2C, MEX3A, MIB2, MLLT10, MSL2, MST1R, MTCH2, MYO19, N4BP2L2, NEGR1, NFAT5, NINL, NKX2-4, NLGN1, NPC1, NR2F1, NRP1, NRXN1, NRXN3, NSUN3, NTM, NUMB, OLFM4, OPCML, PARD3B, PATJ, PCDH17, PCDH7, PCDHA1, PDILT, PEPD, PGPEP1, PHACTR1, PHF2, PKHD1, PLEKHA5, POM121C, POU3F2, PPP1R13B, PPTC7, PRKD1, PTBP2, PTGR3, PTK2B, PTPRD, RALGPS1, RANBP17, RASA2, RBM26, REEP3, RELN, RPS10, RPTOR, RTN4, RTN4RL1, SCAND3, SCYL1, SDCCAG8, SDK2, SEC16B, SGO1, SHTN1, SKOR1, SLC39A8, SLIT2, SLITRK6, SMARCC1, SOCS5, SSBP2, STK24, STX1B, SUGP1, SULT1A2, TAL1, TAOK2, TBC1D21, TCF4, TEX10, TEX29, TFAP2B, TMEM161B, TMEM18, TMEM182, TMEM26, TNNI3K, TNRC6A, TNRC6B, TOPAZ1, TRAF3, TRIM66, TRPS1, TTLL11, UBE2E3, UNC79, WNK1, WSCD2, XKR6, XXYLT1, YTHDF3, ZBTB7A, ZBTB7B, ZC3H4, ZFHX4, ZFP64, ZKSCAN5, ZMIZ1, ZMYM2

Column: rict052821.wt.xlsx-Table_S7-Unnamed_3
Caption: Web appendix: Supplementary tables
Genes (68): ADCY3, ADCY9, AKAP6, ALKAL2, AP3B1, BBS9, BDNF, BMP2, BRAF, BTBD7, CADM2, CMKLR2, EDEM3, EXOC7, FAIM2, FAM120AOS, FANCL, FHIT, FLT3, FTO, GFRAL, GNPDA2, GPR61, GPRC5B, HLA-DRB5, HMGA2, ITGA2, KLF3, LINGO2, LMBR1L, LRP1B, MACROD2, MAP2K5, MAST4, MC4R, MFAP3, MLIP, MSRA, MTCH2, NEGR1, NMBR, NPY, OLFM4, PATJ, PAX2, PCDH9, PKHD1, PPP6R3, PRAG1, PRKD1, RAB27B, RBM26, SEC16B, SLC39A8, SLC41A1, SMG6, SULT1A1, TFAP2B, TMEM18, TNNI3K, TRIM31, UBASH3B, UPK3B, VGLL2, ZBTB7C, ZC3H4, ZFHX4, ZSWIM6

Column: rict052821.wt.xlsx-Table_S8-Unnamed_3
Caption: Web appendix: Supplementary tables
Genes (149): AAK1, AARS1, ACVR2A, ADARB1, ADCY3, ADCY9, ADK, AGBL4, AKAP6, AKT3, ALKAL2, ANAPC4, ARHGEF26, ARHGEF7, ARL14EP, AS3MT, ASXL3, BDNF, BLK, BLTP3A, BMAL1, BMP2, BNC2, C12orf42, CADM2, CAST, CBX5, CCDC171, CCND2, CDK11B, CGGBP1, CHMP3, CLN3, COL4A3, CPNE4, CRH, CRTAC1, CRTC1, DAXX, DGKG, DLG2, DNAJB4, EFEMP2, EPHB1, FAIM2, FANCL, FBXO33, FHIT, FOXP1, FTO, GALC, GIPR, GNAT2, GNPDA2, GPR139, GTF2IRD1, GTF3A, H2BC5, HCN4, HNF4G, HPCA, HSD17B12, IGF2BP1, IP6K2, IPO9, KCNB2, KCNH2, KCNK3, KCTD13, KIT, KNTC1, LCORL, LHPP, LINGO2, LRFN2, LSAMP, MAP2K3, MAP2K5, MAP6D1, MAST2, MC3R, MC4R, MDGA2, MED13L, MEF2C, MEX3A, MLLT10, MMS22L, MRM1, MSL2, MSRA, NDUFS3, NEGR1, NFAT5, NOX3, NPC1, NRXN3, NSUN3, OLFM4, PA2G4, PARD3B, PATJ, PAX2, PAX8, PCDH17, PCDH18, PDE1C, PDE4B, PDS5B, PLCH2, PLCL1, POC5, POM121C, POU3F1, POU3F3, PRAG1, PRIMA1, PRKD1, PRKN, PRRC2A, PTBP2, PTCD1, PURG, RAB27B, RANBP17, RARB, RASGRF1, RPTOR, RSU1, RTN4RL1, SEC16B, SEMA3F, SLC2A2, SLC39A8, STIMATE, STXBP6, SYT16, TBX15, TFAP2B, TMEM18, TNKS, TNRC6B, TRPS1, UPK3B, VIRMA, WNK1, ZC3H4, ZFP64, ZMIZ2

Column: rict052821.wt.xlsx-Table_S9-Unnamed_3
Caption: Web appendix: Supplementary tables
Genes (280): ACAN, ACVR2B, ADAMTS10, ADAMTS17, ADAMTSL3, ADCY3, ADCY9, ADCYAP1, AEBP2, AKAP6, ALK, ALKAL2, AMPD1, ANAPC4, ANKS1B, AP3B1, ARHGEF2, ARHGEF26, ARL17A, ATG7, BAIAP2, BANK1, BBS9, BCAT1, BCL11A, BCL7A, BCL7C, BDNF, BMP2, BTBD7, C12orf42, C4orf33, CACNA1D, CADM1, CADM2, CADPS, CALCRL, CAMK2G, CAMKMT, CAMTA1, CBLN1, CBLN4, CCDC171, CCDC39, CCER1, CCK, CD59, CDC25A, CDH5, CELA2B, CELF2, CGGBP1, CHCHD7, CLDN23, CMIP, CMKLR2, CNOT9, COL21A1, CPNE4, CPNE8, CSMD1, CTBP2, CTNNBL1, DGKH, DGKZ, DLK1, DMRTA2, DNAJB4, DNAJB9, DNMT3A, EBF1, EBF2, ECE1, EDEM3, EFEMP2, ELP3, EPS15L1, ETAA1, ETS2, ETV5, ETV6, EXOC7, FAIM2, FAM120A, FANCL, FARP2, FGFR1, FHIT, FLT3, FOCAD, FOLH1, FOXA2, FPGT-TNNI3K, FTO, FUT2, GATAD2A, GCN1, GFRAL, GGNBP2, GIPC2, GIPR, GNAI2, GNAS, GNGT1, GNPDA2, GP2, GPD1, GPR61, GPR63, GPRC5B, GRID1, GTF3A, H4C8, HDAC4, HDGFL1, HHIP, HLA-A, HLA-B, HLA-DQB1, HMGA2, HNF4G, HOXB3, HOXB5, IFT56, IL34, IMMP2L, JHY, KCNJ6, KCNT2, KCTD8, KDM4C, KIRREL3, KSR2, LEP, LEPR, LIN28B, LINGO2, LMBR1L, LMX1B, LRP1B, LRRC25, LRRC37A2, LRRTM4, LST1, LTO1, MACROD2, MAGI1, MAGI2, MAP2K5, MAPK1, MAST4, MBD2, MC4R, MCMBP, MED13L, METTL15, MFAP3, MLIP, MOV10, MRAS, MSRA, MTMR11, NDN, NDUFS3, NEGR1, NEK10, NF1, NFATC1, NMBR, NMUR2, NPC1, NPFFR1, NPY, NRXN3, NTM, NTRK2, NUDT12, NXPH1, NYAP1, OLFM4, OPRK1, OPRM1, PATJ, PAX2, PCDH17, PCDH18, PCDH7, PCDH9, PCSK2, PDE10A, PDE4B, PFKP, PGC, PIK3C3, PITPNC1, PKHD1, PLA2G15, PLA2G4A, POC5, POU3F2, PPHLN1, PPP6R3, PRKAR1A, PRKAR1B, PRKD1, PRKG2, PRLHR, PTBP2, R3HDM2, RAB27B, RARB, RASA2, RB1CC1, RBBP6, RBFOX2, RBM26, RBMS1, RELN, RERE, RGS7BP, RHCG, RMC1, ROBO2, RPTOR, RYBP, SALL1, SANBR, SCGB1A1, SEC16B, SEL1L, SEMA6D, SH2B1, SHBG, SIM1, SIPA1L2, SLC26A8, SLC35D1, SLC41A1, SMG6, SNRNP200, SNRPC, SPAG17, SPRED2, SSBP3, SSH3, STXBP1, TFAP2B, TLR4, TLX3, TMCO5A, TMEM161B, TMEM18, TNNI3K, TNRC6A, TNRC6B, TRAF3, TRIM27, TRIP11, TSBP1, TSNARE1, TTBK1, TUSC1, TUSC3, UPK3B, VGLL2, VPS26A, WNK1, XKR6, YTHDF3, ZBTB48, ZBTB7C, ZC3H4, ZC3H7B, ZDBF2, ZDHHC1, ZNF184, ZNF462, ZNF536, ZNF710, ZSWIM6

Column: rict052821.wt.xlsx-Table_S10-Unnamed_3
Caption: Web appendix: Supplementary tables
Genes (135): ACAN, ADAMTS17, ADCY9, ADCYAP1, ALKAL2, ANKS1B, ATG7, ATP2A1, BANK1, BCL7C, BDNF, BMP2, BRINP3, BTN3A1, C1QTNF4, CADM1, CADM2, CALCRL, CBLN4, CCK, CCND1, CDC25A, CDH8, CERS5, CGGBP1, CHCHD7, CLDN23, CMIP, CMKLR2, CPNE8, DNAJC27, DNMT3A, ECE1, EFEMP2, ETS2, ETV6, FAIM2, FHIT, FLT3, FPGT-TNNI3K, FTO, FUT2, GDF15, GFRAL, GNGT1, GNPDA2, GP2, GPR139, GPR61, GRID1, GTF3A, HLA-DQB1, HNF4G, HOXB3, IFT56, ITGB6, KCNT2, KDM4C, KSR2, LEP, LEPR, LIN28B, LLPH, LMBR1L, LMX1B, LRP1B, LRRTM4, MACROD2, MAP2K5, MC4R, METTL15, MFAP3, MRAS, MUCL3, NEGR1, NPY, NR3C1, NRXN3, NUDT12, OLFM4, OPRM1, OPTC, OR12D3, OR5V1, PATJ, PCDH17, PCDH20, PCDH7, PCDH9, PCSK2, PDE10A, PDE4B, PEPD, PFKP, PHF2, PKHD1, PLA2G4A, PLCD4, PNOC, PRKD1, PRKG2, R3HDM2, RAB27B, RBM26, RELN, RGS7BP, RIOK3, RPTOR, SEC16B, SGTB, SIM1, SLC35E2B, SOCS2, SPDEF, SPPL2C, SSBP3, STAB2, TFAP2B, TLR4, TMEM161B, TMEM18, TNNI3K, TNRC6B, TSBP1, WNK1, XKR6, YTHDF3, ZBTB38, ZBTB7C, ZC3H4, ZDHHC1, ZNF184, ZNF536, ZNF652, ZNF710

Column: rict052821.wt.xlsx-Table_S11-Unnamed_3
Caption: Web appendix: Supplementary tables
Genes (67): ADCY3, ADCY9, AKAP6, ALKAL2, AP3B1, BBS9, BDNF, BMP2, BTBD7, CADM2, CMKLR2, EDEM3, EXOC7, FAIM2, FAM120AOS, FANCL, FHIT, FLT3, FPGT-TNNI3K, FTO, GFRAL, GNPDA2, GPR61, GPRC5B, HLA-DRB5, HMGA2, ITGA2, LINGO2, LMBR1L, LRP1B, MACROD2, MAP2K5, MAST4, MC4R, MFAP3, MLIP, MSRA, MTCH2, NEGR1, NMBR, NPY, OLFM4, PATJ, PAX2, PCDH9, PKHD1, PM20D1, PPP6R3, PRAG1, PRKD1, RAB27B, RBM26, SEC16B, SLC39A8, SMG6, SULT1A1, TFAP2B, TMEM18, TNNI3K, TRIM31, UBASH3B, UPK3B, VGLL2, ZBTB7C, ZC3H4, ZFHX4, ZSWIM6
